Source: Rummagene, which extracts columns of genes from supplementary tables. Genes are given as human symbols even where the study used another organism, and not in the table's order.

Genes (41): ATG16L1, ATG4B, ATP6V1E2, AUP1, BAG3, BMF, BNIP1, CAPN10, CSNK2A1, DAP, EIF2AK2, EIF4G2, EXOC1, GNAI3, GSK3B, KIF5B, MAPK1, MAPK9, MTCL2, NCKAP1, NPC1, PIP4K2A, PIP4K2B, PRKAG1, RAB24, RIPK2, RRAGC, SNX6, SPHK1, SPTLC1, TLK2, TMEM39A, TOMM70, UBE2N, USP13, VHL, VPS26A, VPS37C, WDR45B, WDR6, ZMPSTE24
Column: jhc-12-1557.nxml-Table_2-Gene_Symbol

Genes (42): ATG16L1, ATG4B, ATP6V1E2, AUP1, BAG3, BMF, BNIP1, CAPN10, CSNK2A1, DAP, EIF2AK2, EIF4G2, EXOC1, GNAI3, GSK3B, HR, KIF5B, MAPK1, MAPK9, MTCL2, NCKAP1, NPC1, PIP4K2A, PIP4K2B, PRKAG1, RAB24, RIPK2, RRAGC, SNX6, SPHK1, SPTLC1, TLK2, TMEM39A, TOMM70, UBE2N, USP13, VHL, VPS26A, VPS37C, WDR45B, WDR6, ZMPSTE24
Column: jhc-12-1557.nxml-Table_3-Parameter

Genes (43): ATG16L1, ATG4B, ATP6V1E2, AUP1, BAG3, BMF, BNIP1, CAPN10, CSNK2A1, DAP, EIF2AK2, EIF4G2, EXOC1, GNAI3, GSK3B, HR, KIF5B, MAPK1, MAPK9, MTCL2, NCKAP1, NPC1, PIP4K2A, PIP4K2B, PRKAG1, RAB24, RIPK2, RRAGC, SNX6, SPHK1, SPTLC1, TBXT, TLK2, TMEM39A, TOMM70, UBE2N, USP13, VHL, VPS26A, VPS37C, WDR45B, WDR6, ZMPSTE24
Column: jhc-12-1557.nxml-Table_4-Gene

Paper: PMC12301253
